Gene lists read by software from the paper's tables and supplementary files (Rummagene). Names were converted to human gene symbols, whatever the organism studied; row order is not kept.

Genes (193): ACIN1, ADAR, ADNP, ANP32B, ANP32E, ARID1A, BAG6, CCNT1, CDC73, CDK9, CELF1, CENPB, CHAF1B, CHD4, CMSS1, CPSF7, CSE1L, CSTF1, CTBP2, CUL2, DCAF13, DDB1, DDX1, DDX17, DDX18, DDX23, DDX24, DDX46, DDX5, DEK, DHX15, DHX9, DIDO1, DNAJC21, EBNA1BP2, EED, ELOA, EXOSC10, EXOSC9, FEN1, FIP1L1, FUBP1, GNL2, GNL3, GTF2H2, GTF2I, GTF3C5, H2BC21, H4C16, HELLS, HMGB1, HNRNPA2B1, HNRNPA3, HNRNPC, HNRNPDL, HNRNPH1, HNRNPH3, HNRNPK, HNRNPL, HNRNPLL, HNRNPM, HNRNPU, IFI16, ILF2, ILF3, INTS13, INTS3, INTS4, KDM1A, KHSRP, KIF23, KPNA4, KPNA6, KRI1, LAS1L, LMNA, LUC7L3, LYAR, MACROH2A1, MATR3, MCM3, MCM4, MCM5, MEF2D, MLF2, MORF4L1, MRTO4, MSH2, MYBBP1A, NASP, NAT10, NBN, NCBP1, NELFB, NEMP1, NFIC, NGDN, NIFK, NOC2L, NOC4L, NOL11, NONO, NOP2, NOP56, NOP58, NPM1, NSRP1, NUCLEOLIN, NUMA1, OGFR, OGT, PAPSS1, PDCD11, PDCD4, PDS5B, PES1, PNN, PNO1, POLD1, PPIL2, PRKDC, PRMT1, PRPF4, PRPF6, PRPF8, PSMC4, PSMD13, PSPC1, PTBP1, PWP2, RAD50, RANBP2, RBM14, RBM26, RBM4, RBM6, RCC1, RCL1, RECQL, REXO4, RFC3, RNF40, RPF2, RPL27, RRP1, RRP12, RRP15, RRP1B, RRP9, RSL1D1, SART3, SBNO1, SENP3, SF3A1, SF3B1, SFPQ, SIN3A, SLTM, SMARCA5, SMC3, SMC4, SMPD4, SNRNP200, SON, SRRM2, SRSF6, SSB, SUMO2, SUPT16H, SURF2, TARDBP, TBL1XR1, TCOF1, TIAL1, TLE3, TMPO, TOP1, TOP2A, TOR1AIP1, TRIM28, TRMT6, UBA2, UBFD1, UHRF1, URB1, UTP14A, WDHD1, WDR18, XPO1, XRCC5, XRCC6, ZC3H11A, ZFR
Column: 41467_2025_64282_MOESM4_ESM.xlsx-Suppl_Data_2-Protein_name

Genes (47): AAAS, AP3B1, BUD23, CHLSN, CLNS1A, COPG1, CPNE1, DBR1, DNTT, EIF4H, EXOC4, GATAD2B, GNAQ, LARS1, MAGOH, MEN1, MYO1E, NCLN, NF1, NUP155, NUP43, NUP62, NUP88, PKP2, POR, PPP4R1, PSMD11, RAC1, RANGAP1, RPA1, RPAP1, RPP30, SEC13, SEC24A, SF3A2, SFSWAP, SLC16A3, SMC2, SNRNP70, STAT3, STK24, TARBP1, TERF2IP, TMEM109, TMX1, USO1, USP39
Column: 41467_2025_64282_MOESM6_ESM.xlsx-Suppl_Data_4-Protein_name

Genes (51): ACIN1, ATP6V1A, CBX5, CCAR2, CDKN2AIP, DDX39B, DDX47, DDX5, DDX50, DHX15, ERH, EWSR1, FUBP1, FUS, H2AC20, HNRNPA3, HNRNPAB, HNRNPH3, HNRNPK, HNRNPM, IPO7, KHDRBS1, MATR3, MCM6, MCM7, NASP, NONO, PGRMC1, PPP4C, PRPF8, PUF60, RBM25, RBMX, RPF2, SAFB, SART1, SF3B2, SFPQ, SMARCC1, SNRNP200, SRRT, SRSF1, SRSF4, SRSF5, SRSF8, SUPT6H, TNPO1, UBE2M, WDR12, WDR18, YLPM1
Column: 41467_2025_64282_MOESM8_ESM.xlsx-Suppl_Data_6-Protein_name

Genes (59): DDX17, DDX21, DDX41, DDX5, DDX50, DHX9, EIF4A3, EWSR1, FUS, GPKOW, HNRNPA0, HNRNPA1, HNRNPA2B1, HNRNPA3, HNRNPAB, HNRNPC, HNRNPD, HNRNPDL, HNRNPF, HNRNPH2, HNRNPH3, HNRNPL, HNRNPM, HNRNPR, HNRNPU, HNRNPUL2, ILF2, ILF3, LMNA, LMNB1, MATR3, NONO, NUCLEOLIN, PCBP1, PCBP2, PSIP1, PTBP1, RALY, RBMX, RPL10A, RPL22, RPL26, RPL7, RPS17, RPS3A, SF3B1, SF3B2, SF3B3, SFPQ, SNRPB, SRRT, SRSF1, SRSF7, SRSF9, SYNCRIP, TARDBP, U2AF2, XRCC5, XRCC6
Column: 41467_2025_64282_MOESM9_ESM.xlsx-Suppl_Data_7-Protein_name

Paper: PMC12537909
